Paper: PMC6762072
Gene lists read by software from the paper's tables and supplementary files (Rummagene). Names were converted to human gene symbols, whatever the organism studied; row order is not kept.

Column: pntd.0007697.s008.docx-0-Gene
Caption: for the four housekeeping genes were made using previously published sequences (IDT, Coralville, IA) (**S3 Table**)  Primer sequences.(DOCX)  Click here for additional data file
Genes (11): ACTB, DIP2B, FNDC3B, HPRT1, LTBR, NT5C2, PELI1, RBPJ, SDHA, TLR2, TUT7

Column: pntd.0007697.s011.docx-0-Transcription_factor_binding_site
Caption: analysis (i-cisTarget) predicted that six transcription factors were over-represented in the differentially expressed genes (**S6 Table**)  Enriched transcription factor binding sites in the 744 genes upregulated post-treatment in individuals with adverse events.(DOCX)  Click here for additional data file
Genes (6): CEBPB, IRF1, SPI1, STAT1, STAT2, STAT3
